Source: Rummagene, which extracts columns of genes from supplementary tables. Genes are given as human symbols even where the study used another organism, and not in the table's order.

Genes (16): CYP1A1, CYP1B1, CYP20A1, CYP24A1, CYP26A1, CYP26B1, CYP27C1, CYP2R1, CYP2S1, CYP3A5, CYP4F11, CYP4F12, CYP4F2, CYP4F22, CYP4F3, CYP51A1
Column: 41467_2023_44031_MOESM7_ESM.xlsx-Supplementary_Table_5-Supplementary_Table_5_Summary_of_cyp_genes_statistics
Caption: Source Data

Paper: PMC10710461
